Paper: PMC3762924
Gene lists read by software from the paper's tables and supplementary files (Rummagene). Names were converted to human gene symbols, whatever the organism studied; row order is not kept.

Column: nihms430476.nxml--gene
Caption: genome wide significance (P=4,56×10−8). Many SNPs in the DIP2C gene also showed associations (P<1×10−5) (**Table 3**)  Quantitative association studies (PLINK) for uric acid levels in obese cases and controls (P<1×10−4)F5LCORLFRAS1PXDNLDIP2CMICAL2
Genes (6): MICAL2, F5, FRAS1, PXDNL, LCORL, DIP2C
